Paper: PMC12058261
Source: Rummagene, which extracts columns of genes from supplementary tables. Genes are given as human symbols even where the study used another organism, and not in the table's order.

Column: djae335_supplementary_data.pdf-0-Unnamed_0
Genes (8): ATM, BARD1, BRCA1, BRCA2, CHEK2, PALB2, RAD51C, RAD51D
